Paper: PMC11938128
Source: Rummagene, which extracts columns of genes from supplementary tables. Genes are given as human symbols even where the study used another organism, and not in the table's order.

Column: fchem-13-1549186.nxml-TABLE_2-Gene_name
Genes (11): ALB, CASP3, EGFR, IL6, JUN, MAPK3, MYC, STAT3, TNF, TP53, VEGFA
